Paper: PMC9511040
Source: Rummagene, which extracts columns of genes from supplementary tables. Genes are given as human symbols even where the study used another organism, and not in the table's order.

Column: fendo-13-991632.nxml--Gene_Symbol
Genes (9): IFIH1, IFI27, B2M, ATF5, HSPA9, GAPDH, DNAJA3, CXCL8, IFIT1
